Source: Rummagene, which extracts columns of genes from supplementary tables. Genes are given as human symbols even where the study used another organism, and not in the table's order.

Genes (19): NOS1 CYBB AIFM1 BRCA1 BAX BAD APP NFKB1 NCF1 BIRC3 VEGFA BCL2 ACO1 HIF1A CAT CASP3 GPX1 BACE1 SOD2
Column: mmc5.xlsx-Sheet1-Gene_Symbol
Caption: Table S1 Suppl

Genes (18): NOS1 HIF1A BRCA1 ACO1 APP BCL2 VEGFA NFKB1 CYBB AIFM1 BIRC3 HMOX1 BACE1 SOD2 BAD NCF1 CAT BAX
Column: mmc6.docx-0-Gene
Caption: Table S2 Suppl

Paper: PMC9253351
